Paper: PMC6457569
Source: Rummagene, which extracts columns of genes from supplementary tables. Genes are given as human symbols even where the study used another organism, and not in the table's order.

Column: pone.0213943.s002.docx-3-Unnamed_0; pone.0213943.s002.docx-6-Unnamed_0; pone.0213943.s002.docx-9-Unnamed_0; pone.0213943.s002.docx-12-Unnamed_0; pone.0213943.s002.docx-15-Unnamed_0; and 2 more
Caption: mixing well in the sample space and likely converging to the posterior distribution ([59]; **S2 Appendix**)  Trace and ACF plots of Markov chains from all occupancy models and MCMC standard errors of parameter estimates.(DOCX)  Click here for additional data file
Genes (17): ENPP3, C9, SUPT20H, C5, CD80, NDUFA2, C7, C3, PLAC8, NDUFB4, NDUFA5, PLEKHM1, C2, C12orf57, NDUFA6, C6, C4A
